Source: Rummagene, which extracts columns of genes from supplementary tables. Genes are given as human symbols even where the study used another organism, and not in the table's order.

Genes (16): CLDN19, DCT, RGR, PAX6, LRAT, BEST1, MITF, OTX2, RLBP1, TYRP1, TJP1, APOE, RDH5, TYR, SERPINF1, RPE65
Column: 216_2023_Article_4880.nxml-Table_2-Unnamed_0

Genes (12): TRPM1, FN1, VIM, TGFB2, CDH2, CCND1, CDH1, DSP, TRPM3, GJA1, CDH3, OCLN
Column: 216_2023_Article_4880.nxml-Table_3-Unnamed_0

Genes (9): GPX3, SOD1, CAT, GPX4, GPX7, GPX8, SOD3, GPX1, SOD2
Column: 216_2023_Article_4880.nxml-Table_4-Unnamed_0

Genes (7): ATP1B1, ATP1B2, ATP1B3, ATP1A1, ATP1A3, ATP1B4, ATP1A2
Column: 216_2023_4880_MOESM1_ESM.docx-2-Unnamed_0

Paper: PMC11009741
